Source: Rummagene, which extracts columns of genes from supplementary tables. Genes are given as human symbols even where the study used another organism, and not in the table's order.

Genes (20): ABCB1, ABCC2, ABCG2, CYP2C19, CYP2C8, CYP2C9, CYP2D6, CYP2E1, CYP3A4, CYP3A5, DPYD, GSTP1, NAT1, SLC15A2, SLC22A1, SLC22A2, SLC22A6, UGT1A1, UGT2B15, UGT2B7
Column: cancers-12-03369.nxml--Core_ADME_Genes
Caption: ADME genes were significantly associated with OS rates in at least one cancer type (**Table 2**)  Kaplan-Meier survival analyses/logrank tests showed associations of intratumoral expression levels of core ADME genes with favourable or unfavourable overall survival rates in TCGA cancer typesABCB1ABCC2ABCG2CYP2C19CYP2C8CYP2C9CYP2D6CYP2E1CYP3A4CYP3A5DPYDGSTP1NAT1SLC15A2SLC22A1SLC22A2SLC22A6UGT1A1UGT2B15UGT2B7

Paper: PMC7697355
